Paper: PMC7250365
Gene lists read by software from the paper's tables and supplementary files (Rummagene). Names were converted to human gene symbols, whatever the organism studied; row order is not kept.

Column: dmd.119.089367.nxml--Human_ortholog
Caption: females (Table 2) and 12 expressed at a higher level in females than males (**Table 3**)  Female-biased expression of genes encoding DMETs in liver of adult ratsADH6ABCD2SULT2A1ABCC3CYP3A5PLA2G16BCHESLC7A5
Genes (8): ABCD2 BCHE ADH6 PLAAT3 CYP3A5 SULT2A1 ABCC3 SLC7A5
